Source: Rummagene, which extracts columns of genes from supplementary tables. Genes are given as human symbols even where the study used another organism, and not in the table's order.

Genes (19): HLA-C KRTAP4-7 COL4A4 FRYL C16orf96 IGSF1 NSD3 MLYCD HLA-DQB2 DSEL TSPYL2 PRKDC SVIL TARBP1 UVSSA ALPK2 CASP8AP2 TG GOLGA6L9
Column: cancers-16-01567.nxml-Table_1-Gene

Paper: PMC11049388
